Gene lists read by software from the paper's tables and supplementary files (Rummagene). Names were converted to human gene symbols, whatever the organism studied; row order is not kept.

Genes (5): COMT DRD2 DRD3 MAOA SLC6A3
Column: Data_Sheet_1.docx-1-Gene; Data_Sheet_1.docx-2-Unnamed_0; Data_Sheet_1.docx-3-Unnamed_0; Data_Sheet_1.docx-8-Gene; Data_Sheet_1.docx-9-Unnamed_0; and 1 more
Caption: northern and southern Taiwan. More detailed descriptions of the recruitment are provided in the **Supplementary Methods**  Click here for additional data file

Paper: PMC7075243
